Paper: PMC10204445
Source: Rummagene, which extracts columns of genes from supplementary tables. Genes are given as human symbols even where the study used another organism, and not in the table's order.

Column: diseases-11-00072.nxml--Gene_Name
Caption: downregulated with inherent p-value heuristics ≤ 0.05 and ≤−2 Log2FC and Log2FC ≥ 2 (**Table 3**)  List of DEGs obtained with the designated cut-off after Cufflinks-Cuffdiff analyses. Some of the identified DEGs were PCa-specific such as APP, STEAP2, PABPC1, RPS24, etcVPS13DBCAS1PIP5K1ADOK5LINC01440IL6STBMP7CSTF1CASS4RTF2BACE2SNRKZDHHC3SOX2OTPPP3CADNAH5LMOD1ATP6VOE1SNX9STEAP2PMEPA1PI4KBFAM21OBGNASSTX16RPL12P4CADHERIN 26ENSG00000224905ENSG00000229021PPIAP22APPENSG00000232855TIAM1SONCOL6A1CHCM1/CHCHD6PABPC1FTXNFIBTUT4NFE2L2HN1L/JPT2KRT18TIMM10bSRSF11HSPA8PSMA3AP1G1RAB11FIP2VPS37CPARD3PPP2R5EALG3CUX2SLC2A8GARNL3CTNND1RPS24ENST00000647843.1ENST00000558419.1ZNF687TPD52L2ENST00000623165.3IGLC2CHD7SESN1DACH1FGF14MIPOL1RBMS2
Genes (52): PPP2R5E, CUX2, ZDHHC3, GARNL3, RTF2, BACE2, AP1G1, SRSF11, COL6A1, PPP3CA, CHD7, NFIB, APP, BMP7, CASS4, STEAP2, CTNND1, ZNF687, IL6ST, SLC2A8, SNX9, VPS13D, NFE2L2, PSMA3, PMEPA1, FGF14, ALG3, RBMS2, MIPOL1, TPD52L2, HSPA8, KRT18, DOK5, STX16, RPS24, BCAS1, VPS37C, SNRK, SON, RAB11FIP2, SESN1, PARD3, TIAM1, PI4KB, PIP5K1A, TUT4, GNAS, DNAH5, DACH1, PABPC1, CSTF1, LMOD1
